Paper: PMC12644919
Gene lists read by software from the paper's tables and supplementary files (Rummagene). Names were converted to human gene symbols, whatever the organism studied; row order is not kept.

Column: 41598_2025_Article_25673.nxml-Table_1-Gene
Genes (16): ADAMTS5, EZH2, GOT2, HAVCR1, LDHA, MEX3A, NDRG1, P2RY8, S100A9, SANBR, SOCS2, TCOF1, TXNRD1, UCK2, UTP11, YARS1

Column: 41598_2025_25673_MOESM1_ESM.docx-1-Gene_name
Genes (138): ATP12A, ATP4A, ATP4B, ATP5F1A, ATP5F1B, ATP5F1C, ATP5F1D, ATP5F1E, ATP5MC1, ATP5MC2, ATP5MC3, ATP5ME, ATP5MF, ATP5MG, ATP5MGL, ATP5PB, ATP5PD, ATP5PF, ATP5PO, ATP6AP1, ATP6V0A1, ATP6V0A2, ATP6V0A4, ATP6V0B, ATP6V0C, ATP6V0D1, ATP6V0D2, ATP6V0E1, ATP6V0E2, ATP6V1A, ATP6V1B1, ATP6V1B2, ATP6V1C1, ATP6V1C2, ATP6V1D, ATP6V1E1, ATP6V1E2, ATP6V1F, ATP6V1G1, ATP6V1G2, ATP6V1G3, ATP6V1H, COX10, COX11, COX15, COX17, COX4I1, COX4I2, COX5A, COX5B, COX6A1, COX6A2, COX6B1, COX6B2, COX6C, COX7A1, COX7A2, COX7A2L, COX7B, COX7B2, COX7C, COX8A, COX8C, COXFA4, COXFA4L2, CYC1, CYCS, LHPP, LOC101927180, LOC107984365, LOC124901481, MT-ATP6, MT-ATP8, MT-CO1, MT-CO2, MT-CO3, MT-CYB, MT-ND1, MT-ND2, MT-ND3, MT-ND4, MT-ND4L, MT-ND5, MT-ND6, NDUFA1, NDUFA10, NDUFA11, NDUFA12, NDUFA13, NDUFA2, NDUFA3, NDUFA5, NDUFA6, NDUFA7, NDUFA8, NDUFA9, NDUFAB1, NDUFB1, NDUFB10, NDUFB11, NDUFB2, NDUFB3, NDUFB4, NDUFB5, NDUFB6, NDUFB7, NDUFB8, NDUFB9, NDUFC1, NDUFC2, NDUFC2-KCTD14, NDUFS1, NDUFS2, NDUFS3, NDUFS4, NDUFS5, NDUFS6, NDUFS7, NDUFS8, NDUFV1, NDUFV2, NDUFV3, PPA1, PPA2, SDHA, SDHB, SDHC, SDHD, TCIRG1, UQCR10, UQCR11, UQCRB, UQCRC1, UQCRC2, UQCRFS1, UQCRH, UQCRHL, UQCRQ

Column: 41598_2025_25673_MOESM1_ESM.docx-2-gene
Genes (113): ATP12A, ATP4A, ATP4B, ATP5F1A, ATP5F1B, ATP5F1C, ATP5F1D, ATP5F1E, ATP5MC1, ATP5MC2, ATP5MC3, ATP5ME, ATP5MF, ATP5MG, ATP5MGL, ATP5PB, ATP5PD, ATP5PF, ATP5PO, ATP6AP1, ATP6V0A1, ATP6V0A2, ATP6V0B, ATP6V0C, ATP6V0D1, ATP6V0D2, ATP6V0E1, ATP6V0E2, ATP6V1A, ATP6V1B1, ATP6V1C1, ATP6V1C2, ATP6V1D, ATP6V1E1, ATP6V1E2, ATP6V1F, ATP6V1G1, ATP6V1G2, ATP6V1G3, ATP6V1H, COX10, COX11, COX15, COX17, COX4I1, COX4I2, COX5A, COX5B, COX6A1, COX6A2, COX6B1, COX6B2, COX6C, COX7A2, COX7A2L, COX7B, COX7B2, COX7C, COX8A, COXFA4, COXFA4L2, CYC1, CYCS, NDUFA1, NDUFA10, NDUFA11, NDUFA12, NDUFA13, NDUFA2, NDUFA3, NDUFA5, NDUFA6, NDUFA7, NDUFA8, NDUFA9, NDUFAB1, NDUFB1, NDUFB10, NDUFB11, NDUFB2, NDUFB3, NDUFB4, NDUFB5, NDUFB6, NDUFB7, NDUFB8, NDUFB9, NDUFC1, NDUFC2, NDUFS2, NDUFS3, NDUFS4, NDUFS5, NDUFS6, NDUFS7, NDUFS8, NDUFV1, NDUFV3, PPA1, PPA2, SDHA, SDHB, SDHC, SDHD, TCIRG1, UQCR10, UQCR11, UQCRB, UQCRC1, UQCRFS1, UQCRH, UQCRHL, UQCRQ

Column: 41598_2025_25673_MOESM1_ESM.docx-3-DEGs_by_univariate_Cox_regression_analysis
Genes (108): ATP12A, ATP4A, ATP4B, ATP5F1A, ATP5F1B, ATP5F1C, ATP5F1D, ATP5F1E, ATP5MC1, ATP5MC2, ATP5MC3, ATP5ME, ATP5MF, ATP5MG, ATP5MGL, ATP5PB, ATP5PD, ATP5PF, ATP5PO, ATP6AP1, ATP6V0A1, ATP6V0A2, ATP6V0B, ATP6V0C, ATP6V0D1, ATP6V0D2, ATP6V0E1, ATP6V0E2, ATP6V1A, ATP6V1B1, ATP6V1C1, ATP6V1C2, ATP6V1D, ATP6V1E1, ATP6V1E2, ATP6V1F, ATP6V1G1, ATP6V1G2, ATP6V1H, COX10, COX11, COX15, COX17, COX4I1, COX4I2, COX5A, COX5B, COX6A1, COX6B1, COX6B2, COX6C, COX7A2, COX7A2L, COX7B, COX7B2, COX7C, COX8A, COXFA4, COXFA4L2, CYC1, CYCS, NDUFA1, NDUFA10, NDUFA11, NDUFA12, NDUFA13, NDUFA2, NDUFA3, NDUFA5, NDUFA6, NDUFA7, NDUFA8, NDUFA9, NDUFAB1, NDUFB1, NDUFB10, NDUFB11, NDUFB2, NDUFB3, NDUFB4, NDUFB5, NDUFB6, NDUFB7, NDUFB8, NDUFB9, NDUFC1, NDUFC2, NDUFS2, NDUFS3, NDUFS4, NDUFS5, NDUFS6, NDUFS7, NDUFS8, NDUFV1, NDUFV3, PPA1, PPA2, SDHC, TCIRG1, UQCR10, UQCR11, UQCRB, UQCRC1, UQCRFS1, UQCRH, UQCRHL, UQCRQ
